Paper: PMC10215447
Gene lists read by software from the paper's tables and supplementary files (Rummagene). Names were converted to human gene symbols, whatever the organism studied; row order is not kept.

Column: biomedicines-11-01261.nxml--Gene
Caption: GWAS analyses have identified additional SNPs associated with an increased risk of developing AD (**Table 1**)  Single nucleotide polymorphisms (SNPs) associated with Alzheimer’s disease; SNP ID, genetic location, allelic variant, populational frequency, function and main cellular expression in the brainABCA7ACEADAM10APOC1BIN1CD2APCD33CHRNB2CLUCR1CST3EPHA1GAB2GALPHLA-DQA1IL1BINPP5DINPPD5MEF2CMS4A2MS4A4AMS4A4EMS4A6AMTHFD1LPGBD1PICALMPRKD3PSEN1PTK2BPVRRAB10RELBSORL1TFAMTMEM106BTREM2
Genes (35): TREM2 IL1B MTHFD1L MS4A2 CLU PGBD1 BIN1 RELB PICALM INPP5D PTK2B HLA-DQA1 PRKD3 ACE CD2AP PVR APOC1 ADAM10 MS4A4A GALP CD33 TFAM GAB2 TMEM106B CR1 EPHA1 ABCA7 CHRNB2 CST3 SORL1 PSEN1 MEF2C MS4A4E MS4A6A RAB10
